Paper: PMC7019049
Source: Rummagene, which extracts columns of genes from supplementary tables. Genes are given as human symbols even where the study used another organism, and not in the table's order.

Column: v1.xml-Table_3-Unnamed_10
Genes (5): MT3, LBP, UTP25, MATN1, FGD1
